Paper: PMC7105742
Source: Rummagene, which extracts columns of genes from supplementary tables. Genes are given as human symbols even where the study used another organism, and not in the table's order.

Column: fonc-10-00379.nxml--Variables
Genes (6): DNMT3A, GOT1, NPM1, RUNX1, TET2, TP53
